Paper: PMC13794300
Source: Rummagene, which extracts columns of genes from supplementary tables. Genes are given as human symbols even where the study used another organism, and not in the table's order.

Column: HEM3-10-e70526-s004.docx-2-Genes
Genes (10): FTMT GAPDH GATA1 MT-CO1 MT-CYB MT-ND1 NDUFB8 POLRMT SDHA UQCRC2
